Gene lists read by software from the paper's tables and supplementary files (Rummagene). Names were converted to human gene symbols, whatever the organism studied; row order is not kept.

Genes (9): ALPL, ANXA3, FKBP5, MMP9, MS4A4A, RNASE2, SAMSN1, SLPI, UGCG
Column: fcimb-13-1235269.nxml--Gene
Caption: in Figure 4B . The topological properties of the 12 genes are shown in **Table 1**  The topological properties of the 12 genesMMP9SlOOA12BCL2AlRNASE2SLPIMS4A4AARGlSAMSN1ANXA3ALPLFKBP5UGCG

Paper: PMC10666789
